Paper: PMC6510457 (part 1 of 3)
Gene lists read by software from the paper's tables and supplementary files (Rummagene). Names were converted to human gene symbols, whatever the organism studied; row order is not kept.

Column: pcbi.1006951.s003.xlsx-S2_Table-Genes_included_in_the_signature
Caption: and drugs. S1 Table provides an overview of the assembled gene signature collection while **S2 Table**  Gene signatures composition.A list of the individual genes contained in each signature.(XLSX)  Click here for additional data file
Genes (89): AP3M2, ZBTB34, C7, CD83, CD3D, SIAH1, GPR183, KLRC4, IRF7, IFI35, HERC6, ADAMTS9, CWH43, NFKBIZ, KIF26B, CYCS, RBP1, CD69, ATP13A3, GSTM3, BEX2, FKBP5, CCL5, DUSP1, LDLRAP1, IL1B, AGPS, MAP3K8, COPB2, TREM2, APOD, AFDN, CCR8, IFIT2, CFH, KLRB1, CXCR5, GLS, ADGRF4, SEMA5A, FCGR2A, ZFYVE16, HBG1, AMPD1, MYO1F, LSP1, PSRC1, IRS2, CNTN1, ADAM28, CBR3, CD200R1L, GNA12, YWHAE, CLC, IGFBP3, TMPRSS11D, NHLH1, BCL3, GRIA1, MCM8, TRIB1, HLA-DRB1, MS4A2, BCL2L11, CAT, ABTB1, CLCA1, ALOX5, THBS4, CALM1, KCTD12, ABLIM3, CXCL10, SELENOM, CCL26, CD244, ANKRD33, GDF15, TFCP2L1, TPCN1, ABCG1, ABCC3, RGS2, ABTB2, CNN1, PPP2R1B, NCK1, DCK

Column: pcbi.1006951.s003.xlsx-S2_Table-Unnamed_3
Genes (91): ASPM, AKIRIN1, ZSCAN18, VCAN, SIAH1, SOCS3, SCUBE3, CAT, ZRANB3, NFKBIA, FCGR2C, ZC3H12A, JMJD6, MDK, ALOX15, PRKCE, IL6, PDK4, CXCL6, CCL3L3, TREM2, SERPINB13, ECM2, AMPD2, HBB, HNRNPDL, EHD1, IL1R1, ELL2, XTBD1, CAMKK2, LOXL4, GRIA1, RORC, CNR2, CFLAR, PTCHD4, AEN, BEX2, IRF7, CALD1, SIGLEC8, DMXL2, NUCB2, SOS1, ANXA4, CD300LF, ANKRD34B, ABCC8, TSPAN18, CD209, CPA3, CYP26A1, UPP1, ADAMDEC1, CXXC4, TPSAB1, NTM, ATP6V1B1, CLEC10A, HAPLN3, LRPAP1, APOD, CLEC6A, TMEM132D, PIK3CA, ADAM12, GAS1, SLC7A11, SPP1, CCR4, HEPACAM2, CTSD, CCDC69, ACAT2, CMPK2, FHOD1, SNCA, FASLG, ASGR1, PPOX, SOX4, AP1S2, CHST12, GZMA, S1PR4, POSTN, FANK1, MINK1, OPLAH, IFIT1B

Column: pcbi.1006951.s003.xlsx-S2_Table-Unnamed_4
Genes (92): STAB1, CCNG1, PIM1, CCNA1, PIK3CA, DNASE1L3, RHOBTB3, SLC4A1, RSAD2, BCL2L15, CXCR1, IFIT2, SFRP1, FOLR1, FAM53C, BIVM, GNB1, CAT, RABAC1, CLIC3, ASGR1, UBE2A, BCL11B, ADGRE1, BHLHE41, BANK1, EIF4G2, ZBP1, CAV1, MX1, NOS2, OAS2, MUC13, BEX2, TFCP2L1, ATP6V0D2, MAP3K14, EHD1, ATP5F1D, ZRANB3, PRKCE, MS4A7, OR13C2, COX11, HEPACAM2, ANKRD34B, RELB, GZMK, ABLIM2, ATP8B4, IL10RA, DUSP1, FABP1, GPRIN2, ZNF428, ADAM22, ABI1, PRR4, IL12RB2, STEAP4, NMT2, EPS8L3, PHACTR3, NUP214, CXCL9, SLC25A4, ADAM19, FZD2, PSTPIP1, GRIA1, EIF4B, SPINK5, NECAB3, ZFP36L2, MMP25, CLCA1, COXFA4L3, CSF1, STOM, PSRC1, ADM, ANAPC5, ALOX15, MCTP1, HLA-DRB1, PASK, FFAR3, PLXND1, STAT4, RELN, IL5, CCNL1

Column: pcbi.1006951.s003.xlsx-S2_Table-Unnamed_5
Genes (91): MX1, CMPK2, TMT1A, FAM107A, MIS18A, CDKN2C, IFI44L, ACVR1C, KLRG1, LHFPL2, PYHIN1, IL23A, SRGN, DUSP5, BCL2L1, CDCA7L, FOSB, SLC43A3, IL18BP, IL1B, FMO3, SLC7A11, GPR35, ART3, RIPK1, ADORA3, CDKN1A, CD74, LSP1, PNO1, LRRC17, CCL5, CLEC6A, SERPINB2, CRELD1, PTGES, FABP1, IFNGR1, BPI, HNRNPD, IL1R2, POSTN, TMEM132D, TULP4, APLP2, MX2, PSTPIP1, IER3, MUC5B, STAB1, TRAF1, PPIA, CTSH, BIRC3, IL10RA, SBNO2, GRIA1, LGALS12, CXCR2, CD1C, CCR3, C1QTNF1, CYB561, GCC2, DUSP1, FKBP5, P2RY13, IVNS1ABP, PDCD1, CASP1, SLC7A10, CXCL8, HLA-DRB4, CD36, CPA3, ARHGEF2, ACAA1, ACTL6B, BCL11A, CBR3, ANKRD63, CST1, IL1R1, HNRNPDL, AKAP13, KRT4, CRLF3, NEFL, FN1, ANKRD12, NAMPT

Column: pcbi.1006951.s003.xlsx-S2_Table-Unnamed_6
Genes (90): XIAP, SPRR1B, NR4A1, TBX18, PRSS33, ALOX5, IL17RB, ALPL, GRK5, ZBTB16, ALOX15B, C3AR1, KIF3B, TYMP, IFI44L, FABP5, SERPINB2, ELN, SPTSSB, IL27RA, TNFRSF17, NUCB2, ANKRD17, CCL24, SLC7A5, E2F2, TMPRSS11A, SLC7A10, SCNN1G, E2F7, CXCL10, IVNS1ABP, GPC6, IL4I1, TMA16, MAP2K7, PSRC1, DAP3, METAP2, CA2, MCTP1, ANKRD33, DUSP4, CD1C, PLAU, IFIT1B, SIGLEC10, GPX3, BMAL1, FPR1, GRB14, GFRA2, RGS13, GAB2, CCL22, CAMK4, DUSP5, CFLAR, IFNG, CXCL1, TNFAIP3, HIF3A, GBP4, NXPE3, TARS1, BCLAF3, LGALS3BP, CDA, KLRD1, TUBAL3, CNTN1, OASL, SINHCAF, ACTA2, SLC2A9, BRD7, CDH13, CPA3, PPM1K, ADAM19, TTN, LDHA, EDA2R, SLC26A4, CAMKK2, CYP1A1, CCL13, PCK1, HNRNPDL, TBX20

Column: pcbi.1006951.s003.xlsx-S2_Table-Unnamed_7
Genes (93): PACSIN1, ANKRD34B, PTPN13, MME, PRDX5, CCNA2, KIAA0319, SPNS3, RABAC1, CST2, IL1A, DUSP4, CNN1, ANGPTL4, KIAA0408, SCD, TOMM20L, ASGR1, KIR3DL2, KYAT1, TSC22D3, OFD1, KLF15, STAT1, CELF5, NIBAN1, ISG20, GBP4, NRP1, TMEM45A, FLNC, FCGR2A, KRTAP8-1, TNFRSF9, KCNJ3, STAT2, ZC3H12C, MRAS, MUC5B, CCRL2, CXCR2, NAMPT, FXYD4, CAMP, LSP1, TNNT3, CRIP1, CPED1, RHEX, IFI44L, FASLG, GZMA, MLKL, COXFA4L3, HIF3A, SFRP1, ADIPOQ, ACAA1, PARM1, TPSB2, RBP1, DHX58, AGPAT2, BCL10, JAM2, TBCD, MX1, F2RL2, E2F3, FOXK1, CITED4, GPNMB, ANK1, CLTC, CD4, MCOLN2, CYP1A1, CMTM2, HRH4, TNFSF10, KLRB1, FLOT2, IFIT2, SORL1, HS3ST1, ANXA3, DPP4, ADAMTS7, BLK, CCL17, C3AR1, CSTA, SSX2IP

Column: pcbi.1006951.s003.xlsx-S2_Table-Unnamed_8
Genes (87): IFI44, PRNP, CD70, HIGD1B, CD74, CA3, NRN1, TREM2, ATP2B4, RORA, SOS2, NIBAN1, GNA12, CALD1, SH2D4A, GABRP, TPSAB1, NFKB1, FXYD4, ARFGEF2, OAS2, RSAD2, CSNK1G2, KIR3DL1, NRIP3, TCTN1, ADAM8, CD1A, CXCL11, ADO, PYHIN1, SLC7A11, CDKN1A, IL33R, CAPG, SAP30, RPS6KB1, ATP1B1, BLNK, TRDN, FCN1, ACD, FABP1, STAB1, CCL26, TNFAIP3, BDKRB2, MAOA, TNFRSF17, PKN2, CLIC3, SNTA1, AURKA, LILRA3, LAMP2, KLF9, TNFRSF12A, FDX1, CD1D, KIF3B, SAA4, DDIAS, PSRC1, RPL4, CLC, VIPR2, SAP25, SCGB3A1, ARID5B, ZC3H12A, CCNB1, CASK, CCL8, RSBN1, HMGCS2, PDCD1, CEMIP2, MCOLN2, CD207, IL4I1, STMN1, GRAP, CDH13, KLRC4, CEBPE, GRIA1, CMPK2

Column: pcbi.1006951.s003.xlsx-S2_Table-Unnamed_9
Genes (88): BTK, TMEM45B, HMGN3, CD209, TRIB2, MCTP1, BCAN, CD274, SIGLEC10, NAA16, CCR2, BIN1, GZMB, C16orf54, CLDN4, ZP1, CCNB2, VMP1, MAP3K8, CD27, TESC, CLCA1, KLK6, ALPL, ADH7, MYOCD, KCNA2, SLC39A8, PYHIN1, SAMHD1, DACH1, SSX2IP, ALPG, HENMT1, ADAM19, ZRANB3, FCER2, IRF7, COL24A1, BMP8B, SLC25A6, ARG1, ZNF250, TMT1A, HMOX1, RIMBP3, ZFP36L1, TNC, FAH, KIR2DL2, DIRAS2, TGFBI, HCAR3, IL13, CORO1A, WNT2, MKNK1, JAKMIP2, DUSP23, CD44, GLRB, NLRP3, IFI44, HAS2, CD93, CREB5, TYMS, FDX1, JAM2, SLC25A4, CD1B, DRAM1, CD63, SOD2, FEZ1, NEK6, IL1RN, AKT2, TPM1, P2RX7, TIGIT, PSRC1, SMCO4, CDK5RAP2, TOR3A, LY6E, IGFL1, AARS1

Column: pcbi.1006951.s003.xlsx-S2_Table-Unnamed_10
Genes (87): FHL3, ITGB5, CD3D, VSIG4, GBP4, CFD, KIR2DL4, EIF4B, XRCC6, DUSP6, FABP12, COXFA4L3, SDC4, TXK, AGRN, OR2T10, CYB5R3, MAP2K5, COPB2, GSTA1, SLC7A8, ASPH, TRIB1, DDIT4, GFRA2, THBS4, NOS2, FLOT2, STOM, CXCL11, STAP1, DUSP4, ARIH1, SOD1, CTSH, CD70, PDCD1, ZBP1, NTN1, NCK1, APOBEC3A, METRNL, NEFL, GPNMB, CD247, RHOU, MAOA, GPR87, AADAC, DMC1, THEM5, CST8, PDE4DIP, APOBEC3F, FGL2, CEACAM6, PER1, HS3ST4, CD1E, PNO1, CD44, FZD5, SLC7A14, SERPINA3, NRCAM, MS4A7, FGF2, VSTM1, RSAD2, C5orf15, IFI27, CDH23, C1QB, RAB17, CCL4, CKAP4, ARMH1, SCARA5, CLEC5A, UBE2C, CDK5RAP2, DESI1, LPAR1, CTBS, CXCL2, IL2RA, CD274

Column: pcbi.1006951.s003.xlsx-S2_Table-Unnamed_11
Genes (87): RNF216, SPARCL1, NUDT14, DNAJB6, CHI3L1, TXN, MBD5, PROS1, SYNPO2, NELFE, CDH26, CTBS, CCR2, SYK, VCAN, IRF8, MS4A6A, TGFBI, GDA, NFKBIZ, CXCL1, EREG, PABPC4, SGK1, PRDM1, LTC4S, SNCA, MAGT1, VCPKMT, ZMAT2, HAS1, MYH3, GPIHBP1, MUC1, FABP1, FOXP3, TLR8, CLEC5A, CD86, GSE1, SOS1, CEACAM8, NTRK1, GSDME, CTSK, HLF, RIPK1, ASGR1, CASZ1, CD3E, C6, CYB5R3, GNAI1, TBX21, EEF1B2, MDH1, MS4A7, TPPP, CD27, NRGN, GRAP, JADE1, EXO1, PYHIN1, MAP4K1, CAMP, ANXA2, FER1L6, CST2, TMPRSS4, SPDL1, HERC6, IFI44, IFI44L, LAMP2, IFIT1, KIR2DS4, PLD1, MAOA, CCR6, LRRC17, AZU1, CXCL10, PSAPL1, NEDD4L, APOBEC3G, NCK1

Column: pcbi.1006951.s003.xlsx-S2_Table-Unnamed_12
Genes (87): RIGI, MME, ATP10B, OAS3, RAB37, KIF11, RGCC, CXCL9, SLC18B1, CD86, ZNF14, ANKRD33, FABP1, LYAR, MSR1, YWHAQ, PLEK, KIR2DS5, KLF15, HERC6, SSX2IP, CDCA8, AHDC1, SORD, ALAS2, TMEM45A, SRSF6, CCDC30, HTRA3, TNFRSF17, TMEM132B, CLDN11, IFIT1B, FTH1, OLR1, WNT10B, APOC3, BAG2, PRDM1, CISH, MINK1, TCF7L2, LRRC24, HLA-F, CD3G, NMBR, RAB4A, CAPG, BLNK, TERF2IP, CTSD, GPRIN3, XCL2, NUSAP1, METAP2, ISG20, HNRNPCL1, DICER1, PAQR4, NEB, CCL7, CCR2, CFLAR, CST8, MYDGF, CRIP1, GPR176, CDK1, SLC7A11, N4BP2L1, MCAM, GBP5, IER3, HBG1, APOBEC1, JAKMIP2, PRG2, FOXQ1, TMEM38B, SAA1, CHST13, GNAQ, RSAD2, HEPACAM2, NUB1, SMOX, PMAIP1

Column: pcbi.1006951.s003.xlsx-S2_Table-Unnamed_13
Genes (85): CIRSR, ITGB1, HLA-B, CST1, TSC22D3, TMEM71, P2RX7, NR1I2, BBOF1, HOMER2, CHST7, CXCL11, LDHB, HLA-E, CKS2, PLCG2, BPI, EREG, MX1, DMP1, PTGDR2, SLC12A6, ADSS2, FCGR1A, MAP3K14, QPRT, PIF1, EVC2, SOCS3, TENT5C, ITGB1BP2, CD2AP, SIGLEC10, TBXA2R, C3AR1, CCNE2, FCN1, IFIT1B, TRAF3, ADAMDEC1, ST8SIA1, SULF2, CXCL3, NFKBIZ, IL4R, CH25H, DSE, ITPRIPL1, IL1A, TGFBR2, CCL7, DCAF6, HERC6, IL12RB2, CTSL, NRGN, ACVR1C, ISG15, LENG1, FCRL2, MSL1, RHEB, RXRG, CTSD, CCL8, EDEM2, STMN1, SERPING1, PHLDB1, TREM2, KCNAB1, BTK, TESC, APOE, ATP5PF, DEFA4, CD3G, ATG9B, KIR2DS5, GRIA1, VCAN, MS4A7, VCAM1, CD5, BIN1

Column: pcbi.1006951.s003.xlsx-S2_Table-Unnamed_14
Genes (83): PIK3R1, CYFIP2, ZMAT2, MAP2K4, CITED2, HLA-B, GDF10, TCAF1, DUSP2, SVIL, SOD2, SERPINB5, MTHFD2, CFH, ARAP3, FCGR2B, CSF3, KLRD1, ANKRD63, CLDN8, PTEN, CCL5, HLA-DRB1, FXYD1, CCNA1, PRPH, COL24A1, YME1L1, FOS, CD6, ADAMTS14, MAPK10, ZNF436, CD5, PTTG1, CLEC4A, TNS3, SRPX2, ENTPD1, BOK, GJB2, PTGS2, CD163, IKZF2, TOR1A, CASD1, RGS2, AQP2, OAS2, F7, GCNT1, ALPL, P2RX5, LIMS1, HERC6, PDXK, CSF1, IFIT3, CD19, PELI2, C3AR1, KIR3DS1, GATA3, CXCL11, SLC47A1, ELL2, CXCL16, CLEC10A, GDF15, DUSP23, ACSL1, DBN1, GCA, CDCA8, GAPT, CXCL1, CST2, ISG20, ALOX15, CRISPLD2, IL7R, CALCA, CXCL10

Column: pcbi.1006951.s003.xlsx-S2_Table-Unnamed_15
Genes (82): LCN2, CYP4F12, ACAT2, AHNAK2, CCL2, MS4A6A, CXCL3, S1PR4, HCAR3, ICA1, CASP2, KLRC1, CLEC4D, TRIB1, CYB561A3, CCRL2, SSTR2, KBTBD11, TNFAIP6, RSAD2, PKN2, GALNT18, CES1, ITGAX, SAMD9L, GNAI1, IL1RAP, DCSTAMP, CD200R1L, IL6, IL1R2, DRAM1, MS4A1, RYK, IGFBP4, MAP3K4, NCR1, P2RY1, CXCL10, GPC6, KLF2, GPNMB, MYH11, BDKRB1, HLA-DRB1, NTRK2, CD8A, PTGS2, CST4, CLIC2, SULF2, IFI44L, TUBA1A, CCKAR, KRT79, AKR1C1, KLRF1, FMNL1, ABI1, ARTN, MYL3, SYT17, SYK, WNT7A, ZDHHC11B, GASK1B, RABAC1, LY6E, SLC12A7, DUSP5, TMX4, DUSP4, NCEH1, ZBP1, IRF5, PER1, CCL23, PARP9, FCGR3B, HMBS, RRAD, FETUB

Column: pcbi.1006951.s003.xlsx-S2_Table-Unnamed_16
Genes (78): CCR7, AKAP1, CRLF2, CD79A, WIPI1, RNF7, SMPD3, IL1R2, CXCL5, CTSH, MYL3, ANKRD33, ITGB1, LIFR, TFRC, ORM2, SPAG5, CIDEC, PCLO, NFKB2, INSIG1, SEBOX, CCNG1, ARTN, EREG, COL5A2, CASP6, DBI, TNFRSF18, COX10, CREB5, IFIT1B, SPTLC1, CXCL8, MCOLN2, KIF20B, ERRFI1, GGT5, MS4A4A, APOBEC3A, CYP27B1, MS4A6A, TXNIP, LTK, AADAC, IL1RN, KLRD1, IVNS1ABP, NUP188, CXCL1, GPNMB, ADORA2A, KLRC1, CPED1, VMO1, FCGR3B, RNF213, STAT1, BNIPL, ABCB1, CTSC, VWA8, GUCY1A1, RNH1, IL4, NAGPA, GNB1, CD8B2, TDRD7, LGALS3BP, GNAQ, ASGR1, PGAM1, STAT4, TMTC2, CTSD, MX1, ACHE

Column: pcbi.1006951.s003.xlsx-S2_Table-Unnamed_17
Genes (79): MYL5, FCN1, USP18, DEPDC1, MYL3, C3AR1, TMEM232, AIM2, NRIP1, RSAD2, SH2B3, CTNNAL1, GBP2, TOX2, DUSP6, CST1, CYBB, TBXA2R, MANSC1, RAB38, TLR6, ASCL2, MCTP2, TREM2, CD79B, FXYD4, ID2, DPEP2, CLTC, EIF4A2, RBM47, NOSIP, IGFBP4, ZBP1, TBC1D2, CD209, CADM1, TOMM20L, CD24, APMAP, CCL20, FETUB, PRKAR1A, ABHD5, PTPN13, STEAP4, TNFAIP6, LIFR, HERC6, APEX1, CPNE2, CYFIP2, CXCL11, PLSCR1, ENTPD1, SLC26A4, NPDC1, SPRR1B, GLS, RAB11A, TRIM33, RGS1, ATP2B4, DNAH6, DPP4, F13A1, CLGN, KLRB1, OSM, CLCF1, PTGDR, GPR55, CD8B, DDX60, CYP2E1, HLA-DRB4, SLC20A1, IL1A, EIF3C

Column: pcbi.1006951.s003.xlsx-S2_Table-Unnamed_18
Genes (80): CLCA1, LYPD1, GBP4, AP2S1, GSDME, GDF10, PTPN1, CUTA, ZDHHC11, METTL21A, MT2A, COL18A1, SVIL, VNN1, DDIT4, INSIG2, EIF3A, IL21R, ISG20, LINGO4, JCHAIN, CENPH, TGFBR1, RPLP1, PLTP, EIF3H, SLC7A10, GRK3, CAPN5, ZBP1, EHD4, NCR1, CHODL, MX1, CDCA2, DDX60, IGF2, NR3C2, CENPK, USP10, EXOSC8, TRIM5, CXCL6, CEACAM1, LMO4, GAPT, DAAM2, PDCD1, B3GALT2, ERMAP, TOR1A, LTF, CDK1, LIF, RORC, EPSTI1, CRABP2, RSAD2, PCNX1, CA3, MTOR, ACSL1, CAPNS2, BIRC7, MACROH2A1, MB, SNN, IL2RG, IL6, CTSG, KLF6, TATDN1, FPR2, CCR2, EIF4G2, OASL, HIGD1B, CALHM5, IL12RB1, RAB3D

Column: pcbi.1006951.s003.xlsx-S2_Table-Unnamed_19
Genes (81): NLRP8, RTKN, RETN, JCHAIN, MKLN1, CCR2, FANCD2, HSPA5, ITGB8, CDK10, HBEGF, NEDD4L, MCOLN2, ANKRD12, ATP6V1B1, NOG, GPA33, RAB7A, TIMP1, BOC, GPRASP1, LTF, INSIG2, BORA, SIGLEC1, CLEC12A, GNG10, TUBA1A, HTRA2, MSR1, TMT1A, MYL7, DDIT4, GJB7, TNFSF14, PKHD1, HACD1, CYBB, SGK1, RGS19, TNFSF13B, CPOX, CEACAM6, MBOAT1, FBL, FRAT2, IGDCC4, GRAMD2B, DLL1, NR1D1, NPNT, FAIM, CYYR1, PON1, EPDR1, CCR4, MACROH2A1, GBP2, FURIN, CYP7B1, EXOSC8, CTSD, ZRSR2, BST2, CCL8, NOD2, RTP4, FETUB, EIF3J, CBR3, TNFSF10, KLF9, JAK2, EXO1, TRAFD1, DDOST, TOX2, HLA-DRB4, TMEM236, CD69, YPEL1

Column: pcbi.1006951.s003.xlsx-S2_Table-Unnamed_20
Genes (76): GBP4, UQCRQ, IRGM, GPR27, FSCN1, OCSTAMP, EDA2R, TIFA, GNB1, PDIA5, CEACAM6, HLA-DMA, RYR3, RHBDF2, CEBPD, RGS19, GBP6, HSP90AB1, C11orf87, CXCL10, THBS2, CXCL2, CD1C, IRS2, GGH, LAP3, AARS1, ADIPOQ, ASB2, ABCC1, PFKFB3, CTSH, COL8A2, HS3ST4, CXCL9, DDIAS, FCN1, CEPT1, MAPK13, IRF7, SPRR1B, FANK1, CFD, ITGB8, C3AR1, OAS1, TPX2, HGD, GRM8, PRAG1, LIPC, TNC, TNNC1, TNFRSF10C, CTLA4, PTPN6, ARF6, CXCL8, SUCNR1, TMEM35A, DUSP6, CCL3, AGTPBP1, EIF3E, DENND4A, HLA-DOA, GPC1, ITGAL, FBL, MMP8, BFSP2, DHRS9, BDKRB2, LAT, TLR7, EAF2

Column: pcbi.1006951.s003.xlsx-S2_Table-Unnamed_21
Genes (74): SMAD7, GSTP1, CST1, CD83, ICAM1, SQSTM1, HS3ST1, PIP5K1B, SLC16A3, PTPN1, CCL8, ZBP1, CSF2RA, RPN2, RBMS1, SAA1, B4GALT5, GUCY1A2, PTGER2, NREP, CCL7, EREG, SLIT1, RND1, NCF4, DDIAS, SFN, CA2, CHODL, GBP2, DPYSL3, ST8SIA4, PRF1, EIF3C, RNF213, TSPAN32, MMP13, CSK, DNER, TENM2, HES1, PGAM4, NFXL1, GCNT1, MNDA, RASL11A, NAGS, MYL4, FSCN1, TXK, MGST2, DNAJA4, IFI6, PCK1, GBP1, IFI27, TESK1, RTP4, RPS6, EIF2AK3, SMIM1, FKBP5, HSP90AB1, GDF15, FFAR2, DACH1, CXCR6, ARHGEF2, IRAG2, CDH26, RGS16, CEACAM8, CFB, CD74

Column: pcbi.1006951.s003.xlsx-S2_Table-Unnamed_22
Genes (75): LPCAT2, CUL4A, AURKB, TOP2A, TLR5, ADGRG1, ADORA2A, SPAG5, IMMT, EIF3K, SDC4, FLNB, GRSF1, STAT5B, CXCL2, NTRK2, ACOD1, LAIR2, EREG, ETFA, DLG2, EDA2R, TOR1AIP1, RPL39L, MT2A, THBS1, PIK3R6, HSPA6, RBX1, SINHCAF, PCED1B, SERPING1, DGKA, CFD, RPS6, CPA4, FBLN5, ABCA2, C12orf75, LRRC31, ACTN1, CFLAR, MX1, BNC1, IL12B, KRT31, DDIT4, SF3B3, PRG2, TSLP, TFAP2A, PDE4D, CTNNAL1, MAL, TRIM22, TNFRSF10B, LAG3, NOTUM, GAL, FGD4, NREP, SMPX, PKP1, SLC26A4, CDKN1C, SORT1, HNRNPC, GBP4, ELL2, TRPS1, POMZP3, TNFRSF4, RECK, RBSN, ADCY3

Column: pcbi.1006951.s003.xlsx-S2_Table-Unnamed_23
Genes (74): PDK4, KIF26B, HELZ2, GBP5, TMEM45B, IL1R2, CTSG, CXCL9, KRT34, POLR2J2, HS6ST2, NTRK1, FANCA, SAA1, ANP32B, CTLA4, SEBOX, CHODL, FCGR1A, KCNJ4, ADAM12, MMP25, SLC13A3, PSEN1, CRIP1, IL6, CAMK4, NCOA7, SMAD7, H6PD, NUB1, CHI3L1, LGALS1, KLK10, ZNFX1, GADD45B, OAS2, LCT, RTP4, PIK3CD, PLD3, FKBP1A, IRGM, IGF1R, CDC37, CHL1, MAPK3, CCNA2, PDIA4, INHBB, IL2RA, FCER1A, NFKBIA, KCNN4, DNAJB1, PID1, MX1, HADH, COL24A1, CPVL, IL9R, SF3B3, PPP1R3E, GRK3, RYR2, ACSL6, C5AR1, LILRA3, CXCR1, CHRNA2, SUSD4, DMP1, TNFRSF10B, TIGIT

Column: pcbi.1006951.s003.xlsx-S2_Table-Unnamed_24
Genes (75): SMPX, GNG4, MS4A7, AQP3, APOD, TGFBR2, TXK, ZNF331, NABP1, SELL, HCLS1, C1QA, CXCL2, CD2, IGF1R, IRGM, FZD7, DUSP2, HSP90AA1, MGMT, IRAK3, ABTB3, ARF6, PPARG, IFIH1, DCUN1D3, IFI44L, CCND1, DUOX1, HLA-DQA1, SLC7A1, ERRFI1, GNG10, MLH1, TTN, BEGAIN, DGLUCY, ADAM21, ATP5PF, CXCR2, GIMAP4, SDF4, ANKRD33, TNFRSF1B, CEP55, FCRL2, GNA15, XPA, CDC37, RIN2, NKX1-2, BCDIN3D, PTAFR, SCAMP1, CYP1A1, PDGFC, VPS4B, CHL1, PPP1R16B, C2, SAA1, NREP, ADAMTS4, CLDN9, P4HA3, MITD1, RD3, HLA-DQB1, IMPDH1, LTA4H, NNMT, TIGIT, YRDC, CHI3L1, FKBP5

Column: pcbi.1006951.s003.xlsx-S2_Table-Unnamed_25
Genes (76): CAPN3, FLVCR2, PPT1, APP, ADTRP, PCLAF, RABAC1, GPX4, HOMER3, SPOCK2, ROBO3, CHODL, PABPC4, MME, CXCL9, GDPGP1, TUBAL3, PGLYRP4, BST2, HLA-DQB1, TREML2, TOR3A, NUSAP1, ZBTB25, EGLN3, CDKN1A, CDC7, HS3ST3B1, PCSK6, GSTK1, RBFOX3, OAS2, TPH1, IFNG, MOB3C, FABP5, FZD5, CXCL8, DDIT3, PTGER4, DDIT4, TNFSF12, FKBP11, ASAP1, MPST, HSP90AA1, TMCC1, PARP14, BDKRB2, LRP8, PGAM4, NPPA, RHBDF2, SERPINA3, GJB2, NRIP3, IRGM, KCNK6, CX3CL1, STAT1, PFDN6, CPEB4, ITGA2, DEUP1, TFDP1, FST, RPA1, TTN, CLEC10A, ITGB1BP1, ETS1, SYTL2, CCNL1, CRABP2, TYMP, PRKCB

Column: pcbi.1006951.s003.xlsx-S2_Table-Unnamed_26
Genes (70): CD40LG, CELF5, PRR11, VSIG4, SLC4A4, LOXL4, SAMD9L, FLOT2, SFN, POSTN, STXBP6, RHBDF2, MMP9, PTPN6, ITGA4, TENT5C, PSEN2, STIL, HMG20B, TRAF1, CHUK, FAT3, PERP, CXCL10, SAA1, JHY, TNFSF12, TENM4, PRDX1, HAL, SNUPN, ATP2A3, SQSTM1, PRKD1, GADD45B, ZNF22, CCR2, HLF, SAP30, DUSP1, MRC2, IL17RE, BATF2, STAT1, HNRNPD, AURKB, VAV3, TOP2A, CMPK2, NUCB2, CEBPB, MX1, CSNK1A1, IER3, PDGFC, TRIM9, RETN, CCL3L1, DNMT3A, RGS10, BMP6, CLEC2L, SLC45A4, PER3, RILPL2, CASQ2, TMIGD2, STK17B, GLUL, GM2A

Column: pcbi.1006951.s003.xlsx-S2_Table-Unnamed_27
Genes (66): IRGM, IL10, HMGB1, IFI44L, TNIP1, MARF1, IL26, RAB4A, FCGR1A, FGL2, GYPC, PRSS35, OASL, GPR15, PRKAR1A, GRIA3, CLEC7A, DRAM1, GLDN, RNASE3, SERPINB4, KRT23, NKG7, NUDT14, DAPK2, CCL23, TNC, ZRANB3, HAS2, CD207, AKT2, G0S2, CYCS, CYBB, GCHFR, KIAA0232, NKX1-2, UGCG, ZBTB16, RTP4, GEM, PIF1, HNRNPAB, CXCL3, S100A4, PTP4A2, TRIM16, DUSP10, NTRK2, PDLIM4, LAMP3, GREM1, STAT2, AHNAK, IL19, TIMM17A, HMOX1, TXNDC15, TFPI, IRF8, KLF9, RPA2, VIPR1, PGAM2, FCAR, CAPN3

Column: pcbi.1006951.s003.xlsx-S2_Table-Unnamed_28
Genes (69): GUCY1A2, SYN1, GPD1L, YES1, WNT7B, PIEZO2, TIMP1, BCAN, TNIP3, BMP7, C3AR1, SPRR1B, TMEM156, C1QB, CCDC117, CSF3R, PTP4A1, HADHB, GNS, JAKMIP2, GSTM1, HARS1, COL11A2, NFE2L1, DOCK9, MX1, S100A4, LGALS3BP, CDKN2C, DUSP23, HK3, BANP, RESF1, CPNE7, ITGAM, KLK1, TSC22D1, TLE2, SH2D1B, SLC2A8, ADGRG3, AADAC, CXCL9, MT1A, CST7, OCIAD1, ADHFE1, IL1A, MS4A6A, CKMT2, PTX3, GBP2, NUPR1, MAPK3, GUCY1A1, GZMK, EYA2, HIPK2, KLRB1, MBOAT7, ADAMTS4, CHUK, COLEC12, IFIT1, SYT11, RUNX2, ESCO2, ATOX1, GALM

Column: pcbi.1006951.s003.xlsx-S2_Table-Unnamed_29
Genes (68): CD209, IL17A, ALCAM, SIDT1, ITGA1, CD163, TLCD4, TSEN34, H2AX, TOP2A, PSRC1, GSTM2, S100A12, CAV1, COX6A1, NOS1AP, IGH, DLG2, SRL, LBR, NSUN7, EHBP1L1, SAMD9, GNA15, C1QB, HPGD, GNG7, SOCS3, PRDX4, RHBDF2, COLEC12, DOK1, FCGR2B, NHSL2, SNED1, EEF1B2, LILRB1, KLK1, MPZL1, NPL, IFITM3, IL1B, PRF1, CXCL10, SETDB2, IRGM, ITGA10, STAT1, PTGS2, DPEP2, PALLD, CPNE7, CXCL9, TOX, JUND, CALHM2, XAF1, RPL5, VAMP4, CYP27A1, IRF1, AKT2, INPP4B, CACNA1I, C5, IL33R, TNFRSF11B, TFPI2

Column: pcbi.1006951.s003.xlsx-S2_Table-Unnamed_30
Genes (68): QPRT, TSPAN6, HS3ST2, CYSTM1, IFNB1, RPSA, MAP3K4, GPRC5D, MYO6, BMERB1, HRH1, FZD7, HARS1, C3AR1, GYPC, CSF1R, IFI44L, IL17F, CXCR3, SDC2, CD70, PARP14, AADAC, LCK, TIMP1, CHI3L2, S100A8, SNX2, CERS6, AKR1C3, CEP55, TTN, PLA1A, SLC26A4, SMAGP, RGS1, TAP1, TMEM267, TNFAIP6, HDAC3, RND2, MED1, RNASE2, CD28, COLEC12, ELANE, IDH3A, GALM, HDGFL3, MACROH2A2, MXD1, IL36G, XPO7, STAT5B, STAT1, KLRB1, OAS3, THEMIS, CORO6, CCL8, SYT17, CCL1, ALAD, NUB1, MAS1, RIN2, ISG15, PAK2

Column: pcbi.1006951.s003.xlsx-S2_Table-Unnamed_31
Genes (68): IL6ST, ID2, TMEM131, CDH6, MCM6, CKS2, C1orf21, STX8, CSF1, PDE4B, CCL20, ADGRB2, CD300A, IFIT1B, GPR34, LIMK2, BMP2, PSTPIP2, RPL5, ALPP, ADRA1B, IFI6, DDX60, RAB27A, LHFPL2, BICD2, IL1RN, CCNI, SECTM1, MX1, PTGER2, TRPM6, PTGS2, C17orf58, HTRA1, SMAP2, FAM20B, SPATS2L, SLC39A8, PIK3IP1, SYNE1, PER1, RABAC1, MAP2K7, DPEP2, CSPG5, S100A9, UPB1, HAMP, STAT2, LYPD6B, DHRS7C, IFNG, AGRP, HMMR, CYYR1, SHTN1, SRXN1, NSD3, FST, ATP5PB, GTF2B, MKNK1, PTX3, YPEL3, IFIH1, CDKN2C, PSAT1

Column: pcbi.1006951.s003.xlsx-S2_Table-Unnamed_32
Genes (68): SHISA9, C1orf54, PPP1R9B, RNF24, AP1S2, NUP210, AP3D1, AQP9, AIP, IDO1, CST3, MARCKSL1, ARID4A, ADORA2B, MNAT1, CASS4, CEP19, PKHD1, ARMH1, IL24, CH25H, SH2D2A, ACSS2, CA3, COXFA4L3, IMPA2, LIF, PDGFRB, NCK2, ADARB1, ATRNL1, POGLUT1, PIK3CD, RHOV, IL1R2, PMAIP1, DYNC1LI2, ITGA4, CCL11, EXOSC7, EPAS1, CXCL8, HMMR, C3AR1, IL6, FES, S100P, SCD, MS4A4A, CTDSPL, RPL5, SPCS2, NCF1, TM6SF1, DUSP1, GAS2L3, FNBP4, CLEC5A, TRAF3IP2, CTNNAL1, QDPR, FAS, RPSA, SLC5A1, AR, EIF2AK2, SLAMF9, APOBEC3F

Column: pcbi.1006951.s003.xlsx-S2_Table-Unnamed_33
Genes (66): ALOX5AP, GALT, GPR68, FCGR2A, IL1RN, DGKD, GPR183, FGL2, WASF1, APOBEC3C, IL1R1, FGF2, BCL2L13, IRS2, IL3RA, BHLHE40, ZBTB16, PACSIN2, PLK1, CXCL11, ENPP4, ATIC, ADAMDEC1, C3AR1, RAB4A, R3HDM4, SPPL2A, PLPP3, CDK13, IL17RD, GCHFR, SEL1L3, CABP1, MFSD12, CMTM8, LRRC37B, FCGRT, NOVA2, ADAMTS4, CES2, MAP3K7CL, MC5R, GTF2H4, GLOD5, SOCS1, SRSF11, SLA, CREG1, RAMP3, HNRNPK, AIP, NOL3, SCML4, HK3, YBX1, VAMP2, CCR2, ITGA11, SLC38A2, ICOS, MPP1, GAS2L3, SCO1, TRDN, KLRB1, RORA

Column: pcbi.1006951.s003.xlsx-S2_Table-Unnamed_34
Genes (63): MMP12, FOXO1, BID, CD300A, MSR1, EPAS1, TCAP, GPN1, C12orf75, DDX39A, KCNMA1, WARS1, LZTFL1, PID1, ADCY1, MACROH2A1, F5, SOX4, GABPB2, FLOT2, ESCO2, PCYT2, KLHDC8B, RAMP3, IL6, CARD9, HLA-DOA, SUSD2, NRGN, ATP8A2, SNTN, PMEPA1, CDKN1B, MX2, CMPK2, KLF5, SLC3A2, TREM1, ZNFX1, TRA2B, LMO4, ZNF573, MPPE1, GBP1, VAPB, SLC4A4, SYN1, DLGAP5, NCAPG, CH25H, ADAMTS12, PTPN1, IL22, ICAM3, NFKBIZ, DNALI1, SKAP2, APOBEC3B, ANXA1, SPATA13, IL1R2, RPL6, STAT1

Column: pcbi.1006951.s003.xlsx-S2_Table-Unnamed_35
Genes (69): SOX8, CDK10, RHNO1, IKZF4, PPP2R3A, COXFA4L3, HERC6, DMP1, SPIB, ARFRP1, TTN, PYGL, PLAAT4, SIPA1L2, MTF1, PLAAT3, MX1, ZC3H12A, CLEC4A, RNF19B, LRWD1, NTM, HLA-DPA1, PPT2, MAN1A1, EIF3B, ASPH, SLC25A37, PTPRE, TNIP1, TSPO, IRGM, TLR6, DDX51, EXOSC9, SRC, RBFOX2, CCL2, ADAMTS5, ENC1, PTX3, USP54, TWF1, CTSD, ADAM19, SRGN, NTRK3, APOBEC3A, ILDR2, BIRC3, STAT1, ORM2, ELOVL4, KLF9, NOS1AP, SPP1, CFL1, SLC6A13, CHSY1, P2RY2, PRKD1, KLF4, GCHFR, GCA, SLC44A1, RRM2, CPNE3, KIFBP, IL9

Column: pcbi.1006951.s003.xlsx-S2_Table-Unnamed_36
Genes (67): CUL4A, IER3, H1-5, IRGM, REPS2, CACNA1G, MERTK, MPO, CCR7, SAMD3, SUSD1, RBFOX2, APOBEC3D, ZEB1, DENND5A, FCAR, WIPF1, NBPF10, LIPA, GEM, CEP72, SRGN, INPP4B, MMP1, KCNN4, ID2, CFAP418, SCO2, PRMT9, SHCBP1, CAPG, MPPE1, ATP6V1B1, STAT2, OFD1, ODC1, TNFRSF1B, CD9, CRELD1, ITPA, PAK2, CTHRC1, CCR2, CCL8, MANEA, NMI, RNASE3, MSR1, PCTP, CD14, TMEM71, STX11, NAGPA, FABP5, TNNT2, HLA-DPB1, PTGER2, ORM2, ENPP7, GGA1, VPS4B, COL8A2, NCF4, TLE4, PHGDH, PDK4, CEP55

Column: pcbi.1006951.s003.xlsx-S2_Table-Unnamed_37
Genes (66): HSPB1, DNAJC6, C2CD4B, PYGL, AXIN2, FCGR1A, NKG7, MKNK1, CD9, SELENON, KIF14, CXCL8, NR4A3, HCLS1, ATP5F1C, SCARA5, ANKRD36B, NXPE3, HLA-DQA1, ACSL5, VNN1, TSPAN17, ENDOD1, NDUFA1, TLR2, DGAT2, PTTG1, CXCL3, C1QA, SLCO2A1, MMP14, IRGM, FAM117B, OFD1, FOSL1, RPL6, LMCD1, KANSL1, APOL3, TMT1A, ATM, RGS16, AMOT, SLC27A3, ZNF207, BASP1, CD163, GNAQ, MATK, XCL1, STOM, CYP27B1, NRBF2, TNFAIP3, MINK1, APOBEC3G, GK5, DDB1, TSPAN18, C1QC, LDB3, SLC40A1, IFIT3, MS4A4A, KCNH6, CYBRD1

Column: pcbi.1006951.s003.xlsx-S2_Table-Unnamed_38
Genes (63): NMUR1, PCED1B, BST1, CCNB2, RPL17, CTNNAL1, GAS7, CD274, CFD, G6PD, CS, ERMP1, VEZF1, LAG3, GARIN4, CXCL2, TNIP1, ATP6V0E2, BEST4, RPL6, FZD3, CXCL9, OAS1, HLA-DRA, ADCY3, HIVEP1, FABP5, SORT1, CD300LB, OASL, CD36, LMCD1, SRP14, ASB13, HMOX1, ANK3, LGMN, NCK2, PALLD, CCR2, PERP, HERPUD2, TMT1B, NGLY1, SNN, OLR1, MMP19, COL4A3, TPX2, YPEL2, OSBPL6, SINHCAF, ACOD1, PARP14, DNER, TARS1, MMP9, KYNU, ID3, ERG28, STX12, PHC2, CHODL

Column: pcbi.1006951.s003.xlsx-S2_Table-Unnamed_39
Genes (60): TNC, OSBPL10, PFN1, MYADM, FCER1G, BMAL1, AGR2, MFGE8, WFDC12, HNRNPLL, GBP4, FOSB, NFE2L1, ACTA1, EPHX2, IL2RA, PTGS2, ID1, PGBD5, GPSM3, HAPLN1, IFIT2, WSB2, HLA-DRB3, WASF1, KLF15, GBP6, CXCL2, KLHL5, MMP9, RPA2, SNRPN, ESCO2, FANCA, TTYH2, HP, ASCL2, MYOZ2, SOD2, VAT1, RNASE6, CTSG, PROK2, WDR19, CACNB2, CMKLR2, DISP1, NUSAP1, RORC, ENC1, NCF1, RHOXF1, KCNQ5, CXCL6, SRP14, SLCO5A1, CPD, LEF1, SAA1, DOCK2

Column: pcbi.1006951.s003.xlsx-S2_Table-Unnamed_40
Genes (64): PSMA1, NREP, FGD2, CCR2, UGCG, CLEC6A, OR4C12, CHL1, KRR1, BHLHE40, FOS, CD38, DUSP5, HLA-DRB4, ADAMTS4, MZB1, FMO3, CLDN6, LEPROTL1, FAS, LYPD1, CES4A, CASP4, SNCG, HP1BP3, S100A8, SNRPN, IFITM1, HOPX, NOS3, MGST2, SETD7, GLRX, BTG3, LCN2, ADARB1, CTCF, RAB27B, RALB, MS4A4A, MS4A7, MAP3K4, PDCD1LG2, SAP30, SLC40A1, AMIGO1, SLC7A1, SPINK1, MMP19, FEM1C, SCRN1, COL18A1, SLC41A2, CDON, NPC1, GLMP, ILK, OASL, CORO1A, RNF216, CD1A, S100A9, IFIT1B, TNNI3

Column: pcbi.1006951.s003.xlsx-S2_Table-Unnamed_41
Genes (59): LIF, RIGI, EGR3, NRIP3, BOK, RILPL2, CTSL, PON2, RNF141, LRRC52, ZNF749, PARP11, MXRA5, FBN2, FCGR1A, IL3RA, NTRK3, TNPO1, TGM2, ADM5, PML, MS4A6E, GZMB, MT1H, PNRC2, PLAG1, PADI2, IFNGR2, OASL, RAB33A, KDM4B, BRD8, CHM, LMO7, RPL4, RAB30, PGAM4, TNNT2, ARHGEF6, FGFR1, TREM2, PDE6D, TCTN1, PAX5, CNTN4, IER5, NEXN, OTUD4, CDH1, FURIN, MS4A4A, CCNA2, JCHAIN, IER3, NELL2, FPR1, SLC25A33, LTA, LRRN3

Column: pcbi.1006951.s003.xlsx-S2_Table-Unnamed_42
Genes (60): PDGFRB, MYBPHL, SLFN12, CLTC, FKBP1A, HLA-F, PYHIN1, DUSP6, PLPP5, KLF9, LRR1, LONRF1, ATP5F1C, ADAMTS4, PML, DLGAP5, SUB1, EID2B, SIGLEC10, EFR3A, AGRP, GEMIN4, RGS1, SRRM1, UBE2L6, MCTP2, MT1A, SAMSN1, FGL2, GLB1L3, NREP, ANXA1, DHRS2, C1QC, CCDC30, XRCC6, SHMT2, PLA2G4A, LOX, GPR34, NET1, OAS3, MAF, UGP2, PFKFB3, RAB9A, PHLDA2, FLOT1, TOP2A, TNFRSF1B, ALOX15, FOLR3, SEC14L1, PLGRKT, ITGAX, NAV3, ALOX5, UPB1, MELK, S100A12

Column: pcbi.1006951.s003.xlsx-S2_Table-Unnamed_43
Genes (58): CYP1A1, FAM124B, SULT2B1, ARHGAP42, MT2A, FIGNL1, LAP3, FAM171B, RASGRP3, CHKA, BTG3, SLFN12, CCNB2, PLAUR, GLRX, RGS1, DDC, C3AR1, GDF15, TLR3, VRK2, F13A1, RASSF4, ARRDC3, GPR34, CALHM6, MINK1, ASCC1, VSTM1, VNN2, MSRB1, DCXR, AKAP8L, IL12RB2, F5, BUB1B, GSE1, ID3, ARF3, CSRP3, IL6, ORM2, TRIP6, JAKMIP2, SKI, TOB1, IRAG2, PTGIR, CXCR5, TAF1D, SERPINB2, XRCC6, HMG20B, LCN2, ACTN4, ZNF682, ZBP1, PNOC

Column: pcbi.1006951.s003.xlsx-S2_Table-Unnamed_44
Genes (56): YWHAG, CHL1, CD69, SEMA5A, ARHGAP22, TNFAIP2, IFIH1, PRSS23, S100P, ITPR3, LAIR2, HEXB, NAPEPLD, BST1, ANGPTL7, GP2, GATM, CPA4, S100A4, FYN, ZC3H12C, SLC1A5, SIAH1, HPSE, RORC, LSM1, POU2AF1, IL12B, PLD3, B3GNT5, MTMR11, BCL2L11, UTRN, TXLNB, MKI67, RTP5, S100A6, HPS1, SRSF7, FGFR1, STX3, TPD52L2, TNFSF13B, CEP55, PYHIN1, ADARB1, RPL39L, STC1, BMP2, IER2, CD14, JAKMIP2, CXCL9, PEPD, MAN1C1, TRIP6

Column: pcbi.1006951.s003.xlsx-S2_Table-Unnamed_45
Genes (55): BCL3, ITGAM, OLFM2, CDKN1B, GALNT9, CXCL5, CYP27A1, PAICS, SELL, AKR1C3, MAMLD1, ADORA2B, PPBP, CHD1, TGM2, USP18, SLC4A10, NDUFB5, HSD17B7, TRNP1, MTSS1, PHC2, APOE, RTP4, IL18BP, IFI27, IL1RN, PSMA3, RFLNB, SDC1, AIF1L, TRIP12, EEF2K, FCRL2, TSPAN16, KLK1, SOD2, IRF1, HLA-DMB, EGR2, ZEB2, SLC27A3, MT2A, HSD11B1, FBP1, IL6, QRSL1, GPR18, DTNA, NFKB1, TSPAN4, ACD, CDK10, SYT11, GRB14

Column: pcbi.1006951.s003.xlsx-S2_Table-Unnamed_46
Genes (52): LIMK2, TUBA8, ETS1, ANXA4, IFI35, RB1, MAP2K4, TRAT1, GBP5, N4BP2, MAP4K4, TMBIM4, HADH, IL10RA, HIF1A, RPN1, EREG, EXOG, GZMA, NRCAM, LRRC8C, GPR68, TOP2A, SNCG, LY86, SRSF3, OAS2, ADAM12, AQP9, IL33R, GDF9, RASSF7, HTRA4, SIGLEC1, TTK, INSIG1, NRGN, CD209, IGFBP2, PLK2, TOR3A, ATP2C1, PHLDA1, ORM2, SLC11A1, PPIF, SATB1, NCALD, MMP13, VMP1, SRSF10, PRC1
